Source: Rummagene, which extracts columns of genes from supplementary tables. Genes are given as human symbols even where the study used another organism, and not in the table's order.

Genes (8): NEU1, STAT4, HSPA1A, BLK, IL12A, APOM, EHMT2, H3C10
Column: 10067_2024_Article_7059.nxml-Table_1-Genes

Genes (1762): RICTOR, FNTA, CASP3, PTH, CX3CL1, MMP3, PRKAB2, CD84, NCF1, ENOSF1, CYB5R2, APBA1, SLFN11, PEBP1, ALPP, FDFT1, S100B, TSC2, TSHR, VAV1, GNRH1, DPYS, MAPK3, CYP11B2, STK4, TXN2, KCNIP1, MUTYH, UGT1A1, KCNH4, ISG15, C3, BRAF, DNMT3A, PRRT2, EGR1, CTSO, VCP, NT5C2, DES, DDB1, DBH, NDUFA9, MAP2K4, PDE1C, PPP1R1A, PSMC3, AIP, SPOPL, MYCN, GPI, LCT, LAMB1, RAPGEF4, PNPLA3, PRPS1, PSMC6, PAK3, PLA2G5, ARRB1, USP2, GIPR, GNA11, EIF4EBP1, CELF4, CYP2A6, CCL1, PPM1D, RAB5A, TDP1, ACTB, XRCC3, BMP5, HNF4A, ATP10A, PYGL, PLAU, GABRA4, MITF, PRMT1, SULT1E1, TRAF1, HOXD1, KCNS1, PRDX1, CRTC1, RRM2B, CYP7B1, UCP1, NDUFV1, KCNH8, CCR5, DIABLO, EYA2, BAK1, TFPI, UGT1A10, PRKAG1, BHMT, MAG, CFH, PSMD9, ICAM3, DROSHA, ACSS3, NR2F2, PTP4A1, POU2F2, FST, LAP3, PRKACA, ABCC2, OGG1, GATA2, IL4, FOXO3, VEGFC, CEACAM7, CD82, PPP2R5D, ATP1A4, THRB, IFNL3, PPP1R1B, SERPINB3, TYMS, NAT2, UBR1, PLIN1, FIP1L1, GUCA2B, NDUFB6, PSMB11, HDAC2, NDUFB1, KRT17, BTK, NUP50, DOCK8, PDYN, SCD, HCK, JUN, SAE1, RPTOR, KCNC4, INHBE, PRKACG, MINK1, ITGB2, CCL25, SLC29A2, MAPK4, IL15, KCNH2, MAP2K6, CTSG, CAMK2B, RGL4, ETV6, PMCH, PIK3R3, GPR83, UGT1A9, NCOA3, ACO1, ICAM2, SCN4A, GNAQ, MPL, NRIP1, CDKAL1, TSC1, HIPK2, RXRA, PROX1, SCN5A, KL, GLO1, PLCD3, APH1B, PRKCI, EPHB4, UGT2B15, NDUFAF2, NOX1, PTGES3, ATP7A, UBE2D1, THBS1, ASNS, TUBB6, FXN, DDIT3, TFAP2A, ITGA5, FCGR1A, POLD1, PIK3R5, COL6A2, MAT1A, TSHB, DNMT1, SLC22A5, VHL, PTK2, IFNGR2, CACNB2, CDC7, CYP20A1, PLCB1, RUNX1, RELA, SRMS, ATIC, GHRL, NPY, BLM, PRTN3, MELK, MADCAM1, GNRHR, BCL2L11, IRF6, IGFBP5, SH2D1A, NUBPL, CDH17, ERAP1, LIPA, NDUFS4, SRY, RNASEL, ERCC2, ATAD5, POM121L2, VCAM1, CRYBG2, MT3, BAP1, ITGAM, TNK2, IDH1, MT1A, CDK9, DNTT, ITGAX, MARK2, BRCA1, BLK, EIF4G1, ESR1, IL5, THBD, SNAP25, GRK5, EPHB3, AKT2, THY1, POR, TUBB1, HMGCS2, PIK3C2A, BAD, GRK4, GART, SV2C, DOT1L, TNNI3, EML4, RHOA, RPS6KA4, MAPT, CRKL, TBXT, GATA1, XYLT2, MET, MICB, CYP27B1, MAP2K3, HEMK2, PAH, SULT1C4, HIPK4, CHRNA3, IL13, CFL1, AHR, CGB5, TMSB10, CPS1, SERPINA5, GHRH, PRKCD, PIK3R6, KCNC3, COL6A3, PRSS2, PNMT, SEMA3C, TSSK1B, SMN1, TUBA4A, RGS19, CYP1A2, F5, TUBB4A, GALK1, HRAS, SCNN1A, ABCC1, PSMD10, IKZF1, GRAMD1B, GRM4, EZR, HSPB2, SFTPA1, PLAT, CCN2, MSH2, CACNG1, CFI, TAAR1, KCNC1, ENO2, NDUFS8, ATM, KCNA4, EIF4A1, CYBA, CLK1, SIRT5, CCHCR1, F2R, FGFR2, ABCB1, PSMC1, H2AC25, MTR, TUBA3D, TNFRSF10B, ERBB2, RBP3, PRKAR2B, MST1R, P4HA1, DCK, CDSN, SLC7A5, CES2, ZNF816, KCNK2, IKBKE, STAT6, FPGS, SDF4, HSP90AB1, PROS1, NDUFA1, CACNG2, SLC47A1, PSMA7, ETS2, RPL13, SHBG, UGT1A7, ADH1C, TSPYL1, FGFR1, SRP19, SULT1A4, CCL7, IL18, FBXW7, GLP1R, CD276, CSNK1G2, MCOLN1, PIK3C2B, POLI, VEGFB, LAMC2, NF1, KIF6, NDUFA13, PTPRM, PSMD7, PSMB8, SEM1, ALDH1L1, FLG, DCAF4, ERBB4, STX4, IL4R, VIM, ACVR1, LEPR, CXCL2, DBP, PAK4, MYH6, AREG, SGK1, PSMB4, ALDH5A1, PSMD5, CXCR2, GRIK1, DAOA, TBC1D32, FLCN, HSF1, CACNA1H, SI, MT2A, EREG, TTR, ZNF804A, ALB, PPY, PASK, MKNK2, CHRNE, CDKN2B, ATXN2, KCNMB1, TNFRSF11B, ENPP2, CREB1, CCN1, CNR1, PSMB7, RAD54L, KIR2DL3, LGR5, PALB2, NPIPB8, PSMB3, SST, NBN, CLNK, COL4A2, ITPA, GADD45G, PTPN7, ABO, TBX21, BAX, GRIN2D, POLE, RABEP1, METTL21A, SUFU, COL6A6, AQP9, IRAK1, APOA2, PRKCZ, CCL17, CASR, PLD2, STXBP2, NR4A1, RXRB, CYP2B6, PSMD12, KCNQ5, HAS3, RPS6KA5, IFNGR1, SRGN, CCL22, RASGRP3, DTNBP1, DPP6, STAG2, GCG, HSPD1, AXL, GNMT, CDK16, PPOX, IL7, LAT, HDGF, EGLN2, TPH1, NDUFA7, UGT2B10, NR0B1, SULT1A3, SDHB, HPRT1, DEPTOR, RASA1, MKNK1, PDGFRB, SLCO2B1, GCLC, AKAP13, GLS, PHOSPHO1, MSH6, ACP5, HDAC10, IDH2, ABCB5, SLC28A2, ELK1, L3MBTL1, TK1, PIK3R4, MSTN, RLN2, SLCO1B3, NDUFS2, CACNB3, HMOX2, NAGS, F12, CSF2RA, TNFRSF10A, SACM1L, GABBR1, CYP27A1, TK2, DHRS9, TNF, RAD52, KMT2C, CAMK2A, PTEN, DYRK3, RAB27A, ILF3, REEP5, POLR2A, HSPA9, RBL2, B3GAT1, CRH, UBE2N, HSPA4, KRT18, RFPL4B, TUBB3, PNOC, TENT4A, APOBEC3A, PSMC4, POLK, PEAR1, GABRB2, BACH1, WEE1, KCNF1, LMNA, TNFAIP3, PMP22, STK11, IL6R, COL24A1, CHST11, CTH, SULT1A1, LRMDA, CAST, GANAB, ANXA2, GABPA, PLEKHJ1, UBA1, NFE2L2, SLK, RACGAP1, CCL18, SLC39A8, CACNA1E, NT5C3A, CLCN2, KCND1, BDNF, IKBKG, PSMD4, AXIN1, DUSP3, UTRN, G6PD, VDR, SAA1, FGFRL1, MAPK8, NOD1, KCNH5, PTGDS, FAM177A1, TRH, FLT1, NAE1, MAGEA1, DOCK10, APC, AIFM1, ANPEP, UBE2I, FKBP1A, KCNG1, SFTPB, ROCK1, ABL2, NCOA1, P2RY11, CAT, CSMD1, PTHLH, OPN1LW, PLA2G1B, POLH, FGB, RAB9A, KCNA6, RABGAP1L, LEP, CRP, IFI27, CASP2, SULT2B1, SLC29A4, CD9, CCNA2, AOX1, NPTN, COL4A4, ADM, PIK3R2, ALDH1A1, SH2B1, COL1A1, PAPOLA, KCNQ2, PSMD13, TSSK2, IGFBP1, TXN, MST1, RGS4, DYNC2H1, RHOB, NRP1, ADD1, ITIH3, IL2RG, NDUFB7, EPM2A, MGA, TUBA1B, KCNA1, CASP6, TBX2, KCNG2, SCAP, PI3, ROS1, GPD2, RPL10, UGT1A5, ZSCAN25, HOXB1, ARF6, LTB, SFRP5, TGM2, ETV5, PLTP, CYP19A1, IVL, CMPK1, SIRT3, PIK3R1, YWHAG, MPHOSPH8, CYP2C19, KCNK18, PSMC2, CBFB, PON1, SGK2, GALC, CBR3, TNNC2, PDIA2, NGB, EPB41, ALPG, HSPG2, FGG, CDC25C, CRABP2, KLC3, NDUFS1, KLF5, RECQL, PXN, CDK18, SENP2, SAG, ARID1A, BMP2K, MARK1, SMOX, DCBLD1, TUBA3E, PSME3, PGAP6, ERG, CDK15, TSPYL2, ZNF697, MT-CO2, RNF8, CEBPA, CYB5R3, GPR12, ALOX12, SCN10A, SPINT1, SF3B1, DIAPH3, TNNT2, THRSP, LINGO1, LPAR2, H3C2, TAT, IL9R, NPPA, LRRK2, RB1, SLC28A1, NPC1, CR2, TLR5, CYP2A13, RHBDF2, DCN, WNT7A, NRG1, ADRM1, NDUFAB1, THPO, PSEN1, SLC26A9, NR1I2, FANCC, SRC, CHKA, PRORP, CD5, HTR3B, TYMP, EPHB1, MT1H, LIPE, NQO2, BTC, SAMD3, CDKN1B, FTO, PDGFRA, PPP1R13L, ABCC3, POSTN, E2F1, FCGR2B, NDUFA2, ARHGAP12, CES1, NCSTN, SLC26A8, TSHZ2, ERCC6, EYS, GRIA1, CYP1B1, PDE6B, CDK5R1, FZD1, CPA2, SOST, BCAR1, PGK1, ATP1B3, MGAT4A, CHRNB1, RPSA, GDF15, ATR, VIP, TP53AIP1, IBSP, SHH, MYB, CACNG5, CD44, CACNG7, COXFA4, IL1B, ALOX15, KCNC2, ORM2, PSMB6, EDN1, GZMB, NEK2, ADGRV1, CP, USP1, PTPRD, F11, CST3, DDRGK1, CFTR, PARD3B, BRD3, PSMA6, PLK1, ATF2, VAMP2, PSMF1, MAP2K2, GDA, BBOX1, SREBF1, IL23R, COL5A1, NEK4, CRHR2, EPHA10, RNASEH2A, ITGAL, PTPRC, PSMB2, TNFRSF1B, CR1, FGF22, SMTN, RAD50, AKT1S1, XBP1, CCNE1, SLC4A1, CYP3A43, PIP, CCND1, POLB, CDC25A, TBK1, MBP, PPA1, COL26A1, ATXN1L, CRTC2, PBK, FMO1, ABCC5, TNK1, SLC12A3, HBEGF, CSNK2A3, NDUFS5, TP73, FRK, PYY, P2RY2, NDUFV3, AKR1D1, HMBS, GSTA1, GAPVD1, PSORS1C1, ATP1A2, ERICH3, CA10, A2M, PADI1, COIL, ICA1, PGP, TPM3, HNF1A, CYP2R1, BCL2, SLCO1B1, BCL2L2, CARTPT, MYLK, C6orf15, CEL, GUCA2A, ZFP36L2, ETFDH, GZMA, SUMO1, TXNIP, TAPBP, PSMD14, IL17RA, ITGB1, POLL, PDGFC, KDM4E, PLCE1, KDM6A, PSMD8, SMARCA2, MAP3K1, MATK, CA12, SLC29A3, SUMO2, TNFRSF12A, MEN1, MTRR, TOLLIP, CLK3, COL6A5, DDO, KYAT1, CERS6, UGT1A8, NOTCH2, APAF1, GNL3, SOD1, MAP4K4, SLC15A1, SLCO2A1, TP53, CORO7, SLC29A1, TCF19, NDUFB4, COL11A2, HP, TCF7L2, MYL3, CDS1, CACNB1, NTS, KCNG3, NOS1, MTHFR, PML, NTRK2, GRIN3B, ATP2A2, PDE6C, AMOT, CBL, ARNT, FGF2, CREBBP, APEX1, GADD45A, NLRP1, CYP4F2, CCNB1, F13A1, CTLA4, CHAT, PABPC1, MT1E, IL17RC, SLC18A2, MIEF2, FCGR2A, SPG7, PRKAG3, PER1, KCNK9, APOD, CLK4, TNIK, VEGFA, JAK2, SCN7A, TSG101, ARID5B, PAPLN, ATP7B, UBA2, TMEM167A, MAP3K10, MAP2K1, BHLHE40, NDUFA8, TRIB2, WNT5B, RPS19, NDUFS3, CXCL10, STAT4, BAG6, HAVCR2, CACNA2D4, RCSD1, AMH, CD274, PSMA8, UGT1A3, KCNJ6, BGLAP, FGD4, CDK8, TXNDC11, SOX10, CYP4B1, DAO, OAT, SMAD7, HTRA1, CYP17A1, FBXL17, DKK1, RGS5, CA5B, NDUFB2, WRN, MAP2, AGER, HTR1D, CD40LG, ABCG8, AQP1, INPP1, TSC22D3, H2AX, RAPGEF3, ABCC6, CDK10, SLC2A2, CYP4F11, ABI1, CCL5, PRKAB1, ANKRD30B, GFAP, ALPI, HMGB1, RORC, PTBP1, ACTC1, NDUFS6, ACYP2, AKR1B10, KCNJ2, NDUFA3, LTA4H, EIF3A, RAMP2, CCL8, VIPR1, CD86, LAMB2, TREML4, PLA2G6, EPHA1, TF, PARP3, TFPI2, SCG5, RIPK1, EHMT2, AQP4, COXFA4L2, KCNB1, DDX43, GNAS, CLOCK, FOXF2, PSMD3, NOS1AP, PSMA4, PPARD, PSEN2, NDUFAF4, PIK3C3, S100A10, MAPK1, MAFB, TAC1, CSNK1G3, LAMA4, SENP8, ATAT1, CCL28, ARMS2, SLC1A1, KRT20, HPGD, CAMK2D, AFP, XPNPEP2, MYD88, HKDC1, FAM178B, CYB5R4, TNFSF11, CASP7, NOTCH3, HSPA5, MBNL1, MUSK, ATP1B1, GABRA5, SCARB1, SLC31A1, XRCC1, LKAAEAR1, CYP24A1, CHI3L1, BAZ2B, LAMB4, ARG1, RGS2, VASP, CA4, CST5, CAMK1D, SLC5A7, HIF1A, RFK, STAT3, CALR, TEAD1, HSD17B10, GAL, U2AF1, RBMS3, NPPC, NSD2, DLL4, CCL4, ALK, ATF3, PTPN22, RYR1, FKBP4, PBRM1, RHEB, REV3L, UCP2, TARDBP, SENP3, OPRD1, ALDH3A1, TAB2, STK17A, NDUFC1, EXO1, BARD1, BIRC5, MIA, HDAC9, SLC19A1, CHPT1, VCAN, ATP1B2, PTCH1, ITGB7, CSF2, EPHA6, TRPC1, GPT, ZHX2, NR1I3, CEP68, LIPC, UGCG, NCOA2, CENPE, STK39, TAAR6, PARP11, MAD1L1, ALDH1A2, TICAM1, PCSK1, CYP2C9, DYRK1B, PDCD1LG2, ACTG1, TANC2, ADCYAP1, AK4, IL22, TLE3, CSNK1A1, REV1, PRF1, PAPPA, CYP3A4, PDE4C, MAP2K7, CACNA2D1, GBA1, GSTM1, APOA5, GRIN1, KLK3, PSME2, DSE, UGT2B4, CCL11, CUBN, TDP2, APOE, EIF2AK2, PSENEN, SLC30A9, PLEKHH2, TPMT, NOTCH4, SLC22A1, MBL2, OASL, SLC22A7, HSP90AA1, PTPRZ1, GATA3, PTGDR2, NDUFS7, DTYMK, NUMA1, MAPK13, PRSS53, TIRAP, IFNA1, MYO9B, ABCB4, LTA, ETV4, FOXO1, SHMT1, MYC, NFIB, PSMC5, GTF2B, NDUFV2, JUNB, SLC12A1, APOBEC3G, PRKX, KCNH6, ERRFI1, CDK17, KCNS3, TNFRSF1A, LAMB3, LPL, SPECC1L, BMP7, UMPS, PRL, APOB, MAP2K5, ATG4B, GDNF, MARK4, CDKN1A, RPS6KB2, TJP1, EIF4H, SDC2, PAK1, CTAG1B, RAC1, FCGR3A, MARK3, APOBEC3F, IL17F, CNPY4, CD247, SLC22A3, MDK, PADI2, SRPRB, TNFRSF10C, SCN11A, CEACAM1, CSPG4, TUBB4B, ME3, P3H3, SRSF2, ADA, NOTCH1, NUDT15, RET, RBX1, ENG, KRAS, GDF2, RGS12, HNRNPA1, DLG5, PRKAG2, MMP8, PGLYRP4, MAPK11, NDUFA12, CRBN, MAP3K13, CYP2D6, NFKBIA, TUBA3C, ACSS2, PCYT1A, PC, GRB14, NFKB1, MLH1, BRSK1, TAS2R16, TMPRSS15, TLK2, GALNT18, PPIA, COQ2, ABAT, POU5F1, PRKCG, LIMK1, DRD4, MAZ, SLC2A3, GRIN2A, ANKS1B, SLC2A4, GAPDH, ITK, CXCL5, MOB3B, SMN2, ATF4, NPSR1, CDC42, TSPAN5, MYOD1, GC, COL11A1, PSMA2, CYP4A11, HIF1AN, PRKAA2, NLRP3, PZP, STAT2, CTDSP1, MUC2, PERP, CYP3A5, DRD1, F2, CYP7A1, VAC14, CCND2, MAPK6, SULT2A1, YES1, AGBL4, SLPI, SLC9A3, KCND3, CGA, CDK7, AR, CHST1, PIN1, MGMT, EPHX1, PKN2, NRG3, CD83, LGALS2, ABCC11, HMOX1, CDK5, PSME4, PKM, PTP4A3, CD69, TRIM5, NEDD4L, UGT2B7, GNB3, FGFR3, CAV1, ATP1A3, ARAF, KAT2A, NME2, ERCC1, NDUFA6, CLK2, GGT1, RAPGEF5, CASP1, GSR, RPS6KB1, SOD2, CAPN10, CPOX, PTPN13, PTPN11, PSPH, GSTP1, MAPKAPK2, ABCG1, AGT, ADRB1, LIF, TACR1, NR2E3, FARP2, ITGAV, PLCG1, BMX, GUCY1A1, TXNRD2, DDHD1, SLC16A7, PMAIP1, TUBA1C, PIGM, NEU3, FH, GAA, GSTT1, ACHE, RBP4, FAAH, PARP2, CRHBP, ASS1, E2F7, ERCC3, PDE9A, PDE6D, ST13, PRKAA1, CAMK1, HNF1B, P4HTM, CEACAM5, PNLIP, RALBP1, XPNPEP3, NDUFC2, CA3, MYH7, KCNV2, HTT, F8, PRKG1, CALCR, CALCB, GMNN, IGF1R, KCNA2, CDK20, NDUFAF3, IL11, NR1H4, LHCGR, GALNT14, ACP1, KIR2DL1, DUSP1, CCND3, PSMA3, UNC13D, CYB5R1, CHST3, ZNF423, SRD5A3, ABCG2, HDAC5, CFLAR, PAX8, PRKD3, PSMB9, NAT1, COL4A5, NR6A1, COL5A2, GLDC, SQLE, OPRK1, EIF2AK4, FYN, NTF3, HDAC4, PPCDC, FSHR, KDM4A, GJA1, ATP5F1E, HSPA8, KCNA5, RIPOR2, UGT1A6, SLC25A31, NDUFA5, TGFBR3, FEN1, CSNK1D, DCLK1, CERKL, CHRNG, CCR6, ADIPOQ, GFER, NDUFB8, NFKBIL1, CIC, NF2, CRYZ, UGT2B17, NEDD4, SYP, HEXB, ERCC5, STK3, PHKG2, CYP1A1, SUMO4, DAPK3, IGFBP3, S1PR2, RRAS2, RRM1, ARSB, CFAP44, PIK3C2G, LUM, SENP6, KCNJ11, KAT2B, PIP4K2A, HDAC7, DLG4, BST1, SENP7, FN1, CYP2E1, TGFB3, SLC22A4, PDE8B, EPO, XPC, PLK4, DMD, HYAL2, KNG1, PSMB10, CTNNB1, LPO, IL10, RBFOX1, SYK, MT1F, S100A12, TUBB2B, TDO2, INHA, MDM4, CYP51A1, EPCAM, HOMER1, AKR1A1, CDKN3, CDKN2D, GRP, IL10RB, CDC5L, SMAD2, NOS3, IFNL4, CDK11B, P4HB, NCF2, NDUFB10, ADH4, KCNA3, FMO3, SLAMF1, JAG1, TAOK1, CACNA2D3, NDUFA10, MLST8, KLRD1, FAS, FCGR3B, HEXA, GATA4, LGALS9, DPP4, KMT2A, DSG1, KCNA7, GGH, MAPK12, RCE1, FASN, ABCB11, COL15A1, PSMA5, EPHA2, PRRC2A, FHIT, SENP1, COMT, GLCCI1, HBB, NEUROD1, SMAD3, FKBP5, TEK, SRI, IRS2, CACNG4, AKR7A2, NT5C1A, CLDN18, SFN, CD59, CASP9, RIT1, SLC22A16, PDGFD, BMP10, MARCKSL1, SMARCB1, BMP2, SMAD4, CDKN2A, CD28, ANKK1, PHB2, CKM, RTKN2, MPO, TUBB8, KAT5, MUCL3, ANKFN1, RNF112, INSIG2, SPP1, IRF2, SLC30A8, SLC22A2, MOBP, INSR, ARSA, SLAMF6, CAMK2G, NCF4, IL6, MAPK10, INPPL1, KIR3DL3, DYRK4, CDH1, CCNK, STK10, SOAT1, AMPD1, GALP, FOS, NPM1, MPI, TAGLN, CHRNB4, AANAT, SRPK1, SLC28A3, HSPB1, FSIP1, CAPN1, UGT1A4, ESRRG, KCNE1, ACTR2, ABCC10, NOD2, POLG, KCNK3, HTR3C, NELFCD, NDUFAF1, IAPP, CHN2, ADCY5, ALOX15B, EIF4E, HSPA1L, CUL4A, PURA, GRIK4, TG, SP3, GABRD, B4GALT2, NME1, ALPL, DUSP6, XRCC4, SERPINE1, ATP4B, BCR, DOK5, BRCA2, MUC16, SDC1, COL28A1, CYP2J2, CDC42BPA, ARRB2, KRT19, COL5A3, PSMD11, MED19, CBX1, CACNG6, CACNG3, S100A2, RPS6KA3, NT5C, ASXL1, NDUFB5, CBS, CXCL8, GPR55, AKR1C1, THSD7B, LRRC15, SH2B3, ATRX, GCLM, MAP4K5, NFE2, MAP3K20, TYRO3, COL18A1, NFATC2, CD34
Column: 10067_2024_7059_MOESM1_ESM.xlsx-S2-Unnamed_1

Genes (22): C4A, PLEKHJ1, HSPA1L, FKBP5, BTN3A2, SCUBE3, IL12A, RTN4, NEU1, BLK, GATA3, IL12RB2, TUBB, GRB2, STAT4, HLA-G, PNMT, HSPA1A, CCR2, EHMT2, C4B, APOM
Column: 10067_2024_7059_MOESM1_ESM.xlsx-S9-Unnamed_1

Genes (23): TUBB, EHMT2, PLEKHJ1, GATA3, HSPA1L, SCUBE3, C4A, RTN4, HLA-G, IL12A, APOM, HSPA1A, BLK, NEU1, CCR2, FKBP5, PNMT, BTN3A2, STAT4, H3C10, C4B, GRB2, IL12RB2
Column: 10067_2024_7059_MOESM1_ESM.xlsx-S9-Unnamed_3

Genes (16): HSPA1L, GRB2, EHMT2, GATA3, SCUBE3, BLK, NEU1, PNMT, HSPA1A, APOM, PLEKHJ1, FKBP5, IL12RB2, STAT4, IL12A, CCR2
Column: 10067_2024_7059_MOESM1_ESM.xlsx-S10-Table_S10_Results_of_colocalization_analyses_in_the_discovery_phase

Genes (17): NEU1, CCR2, HSPA1A, PLEKHJ1, PNMT, BLK, GRB2, IL12RB2, GATA3, HSPA1L, IL12A, FKBP5, SCUBE3, STAT4, EHMT2, APOM, H3C10
Column: 10067_2024_7059_MOESM1_ESM.xlsx-S10-Unnamed_1

Genes (8): EHMT2, BLK, HSPA1A, IL12A, APOM, NEU1, RTN4, STAT4
Column: 10067_2024_7059_MOESM1_ESM.xlsx-S11-Table_S11_Results_of_colocalization_analyses_in_the_replication_phase

Genes (9): IL12A, NEU1, HSPA1A, BLK, EHMT2, RTN4, STAT4, H3C10, APOM
Column: 10067_2024_7059_MOESM1_ESM.xlsx-S11-Unnamed_1

Paper: PMC11330408
